Paper: PMC8281347
Gene lists read by software from the paper's tables and supplementary files (Rummagene). Names were converted to human gene symbols, whatever the organism studied; row order is not kept.

Column: Table_1.xlsx-Table_S1-Table_S1_77genes_pancancer_EMT_signature
Caption: Click here for additional data file
Genes (77): ADAM12, ADAMTS12, ADAMTS2, ADGRG1, AEBP1, ANGPTL2, ANTXR1, AP1G1, ATP8B1, AXL, BNC2, CALD1, CDH1, CDH2, CDS1, CGN, CLDN4, CMTM3, CNOT1, CNRIP1, COL10A1, COL1A1, COL1A2, COL3A1, COL5A1, COL5A2, COL6A1, COL6A2, COL6A3, COL8A1, CTNND1, DACT1, DYNC1LI2, EMP3, ERBB3, ESRP1, ESRP2, F11R, FAP, FBN1, FN1, FSTL1, GALNT3, GPC6, GRHL2, GYPC, HOOK1, HTRA1, INHBA, IRF6, ITGA11, LOXL2, LRRC15, MAP7, MARVELD2, MARVELD3, MMP2, MSRB3, MYO5B, NAP1L3, NID2, OCLN, OLFML2B, PCOLCE, PDGFRB, PMP22, POSTN, PRSS8, SPARC, SPINT1, SPOCK1, SULF1, SYT11, THBS2, VCAN, VIM, ZEB2
